Gene lists read by software from the paper's tables and supplementary files (Rummagene). Names were converted to human gene symbols, whatever the organism studied; row order is not kept.

Genes (2325): CEP55, PDE8B, LYPLA1, INTS13, CHRDL1, FERMT2, OLFML1, NECTIN3, UTP25, UNG, COA6, TNNT1, CST6, CEP126, IGFBP6, CPB2, POF1B, IL6, GMDS, GALNT18, GJA5, IGF2BP3, GGTA1, RPL22L1, TMEM71, ARHGEF10, CLDN11, RFC4, PNPT1, NFASC, NPR1, STARD13, GPX8, TFDP2, RIPOR1, NCAPG2, VSTM4, LYPD1, CTSH, RTKN2, MME, PGK1, ACER3, CEP72, CALCRL, SUSD2, AQP3, NUF2, CRABP2, EPDR1, ETV1, PGF, FAM199X, KRT13, EPB41L5, KISS1R, RPA3, ASF1B, RFC5, ATP11B, LST1, PPP1R12B, CDC20, VWA3B, RRM2, SHROOM4, RASIP1, FAS, SNX1, KDR, GRTP1, CPPED1, SPTLC3, H4C8, CCNA2, NDRG2, NLN, MLPH, PLA2G5, MAGEA1, ABI3BP, ABTB3, COL17A1, SLC16A1, SRI, CD93, DNMT3A, SNX30, ARHGAP29, EFEMP1, SHC3, SLC6A4, TWIST1, KCNJ8, HOXD10, RNASE1, MCM7, CTNNAL1, CKAP4, CENPH, SERPING1, NFIA, SNRPE, ADAMTS8, TLR2, BEND7, EGLN3, CDT1, SCG5, FRMD3, ADAMTSL3, ALKAL2, FBLN5, OSCAR, CLASP2, GRK5, CDCA4, CXCL5, PTTG1, CEACAM6, GAB1, RPRD1A, FAM162B, FCGR3B, DOCK11, DKK2, GKN2, THY1, MEIS1, RALGPS2, DSEL, PPBP, CCDC167, C5orf34, KNSTRN, KRT15, DCAF13, AKR1C1, GPM6A, IGK, CD36, TMPRSS4, SLK, MACROD2, CPM, KLHL24, GSTM3, PTGFRN, SPMIP6, BANK1, CIP2A, LDB2, PTPN21, SERPINB9, FGF2, AURKA, ZBTB20, FHDC1, AXIN2, MASP1, ECRG4, JCAD, CCND3, P3H2, SAPCD2, TFEC, PLAAT3, CLEC1A, PTPRE, FRAS1, FXYD1, PAG1, PIGR, TSPAN8, SPRR1B, GSPT1, ABCG2, ANXA1, HSPA12B, GPIHBP1, PIK3C3, PIMREG, SAP30L, DDIT4, CELF2, UTRN, TUBB2B, ARHGAP5, ADAM23, GAB3, PTGS2, RAB27B, B3GNT7, SVEP1, CCDC85A, MEOX2, TACC3, PEBP4, SPOCK2, MITF, F13A1, ITPR1, ANXA4, GDF10, THBS1, GJA4, MIS18A, SLCO4C1, KRT4, DOCK4, ETS2, RFX2, DCN, ACOXL, QKI, CD79A, FBLN1, CHAF1A, TSPAN3, CDH5, IGFL2, KIF23, CYP4B1, CBFA2T3, IL1B, SOX2, S100A2, SLCO2B1, SMC2, MYH10, RAB11FIP1, DIXDC1, CA9, ABCG1, WDHD1, RSPH1, ALYREF, RND1, GIMAP8, SORT1, CKS1B, PRKCH, AGMAT, KLHL7, ST3GAL6, CPS1, HLTF, ALDH1A1, LGR4, WWC1, AGBL1, FLVCR2, EML1, KANK3, SLC39A4, C1orf115, CHEK2, BDH2, C14orf132, AOC3, RIPOR2, S1PR1, THAP2, COL12A1, NXF3, PAICS, OLA1, CNRIP1, RNF128, MXRA5, COX4I2, SLC6A15, ECE2, KNTC1, MYL9, LRRN4CL, C1orf162, PTPRG, SIX1, TET1, EIF4E3, FGFR2, STING1, ECT2, GDA, RHOV, STIL, FIRRM, PHACTR1, FYB2, DNAJC9, TICRR, KIFC1, KNL1, FANCI, MAGI1, PNPLA6, AUNIP, NLRP3, NUDT11, DDX11, PAWR, TOP6BL, SUV39H2, TNNC1, PRC1, TGFBR2, KDELR3, BCL11A, BCL2L11, PDE4D, RPGR, GADD45B, SCNN1B, SELENBP1, RAMP2, MARCKS, ID4, DLGAP5, COL3A1, UBE2C, ZMAT1, IL11RA, RORA, MND1, JUN, HOXC10, KMO, DSP, CABYR, CTDSPL, MUC20, RFLNB, CYS1, ROBO4, HOPX, CYB5A, SNRPD1, LY6D, S100A10, CD34, SERPINB3, MRC1, VCAN, HSPE1, KIF11, CDCA3, DNMT3B, MICU3, RBPMS, KCTD1, RPS4Y1, MYO1F, KDM5D, MIB1, MFSD2A, CADM1, EPN3, PLPP5, TTLL12, CDH3, LGALSL, IL18RAP, CRIP1, SGMS2, ARHGEF6, ANLN, TRPV2, FGF18, NHSL1, CAMK2N1, GMFG, NME5, MACC1, RECQL4, SPIDR, TBC1D7, CPD, RPS6KA2, SAMD9L, ADGRL4, CAV2, SKA2, SAMD5, SLC39A8, RASSF2, EEF1A2, SPATA6, RHPN2, ACE, PRF1, TPX2, SCN4B, MSRB3, GPT2, P4HB, HOXC6, PTPRC, BAIAP2L1, SGCD, SASH1, CSNK2A1, EGR2, CD83, S100A7, KRT5, EHD1, STOM, TBX3, ARHGEF15, HILPDA, INA, SNRPB, LOXL2, B3GALNT1, CDC25A, CD37, KLF2, TTC28, DOCK8, MTA3, LIMS2, SH3BP5, UBXN7, SAMD4A, GPR87, EOGT, ALDH3B1, ROS1, SLC39A14, SIX4, VAPA, LAMTOR3, COX7A1, TYROBP, GALNT2, LAMC3, LPGAT1, SERPINB4, SKP2, EIF1, PRKCQ, TMEM14A, CARD6, GREM1, GPM6B, CLIC5, CXCR2, NET1, PALMD, CASP4, RNF182, FGB, MAP3K8, GPC3, ALG3, APOBEC3B, RTN1, UBASH3B, CRIM1, IDH2, COL4A3, NCKAP1L, UHMK1, CKS2, RCSD1, SMAD6, PGR, OIP5, DNAAF4, N4BP1, MAOA, KLRB1, H2AX, RHNO1, KLF6, IL33R, MAGI2, TMEM117, FUT2, ECSCR, PDLIM2, JAML, MGME1, ACSL1, TMEM108, PPARGC1A, RASSF8, RAD51AP1, MTFR1, DYNLRB2, GALNT14, PARVA, LRRC36, SUGCT, KAZN, SLC16A5, SERPINB5, GNLY, KANSL1L, ENO2, NCALD, BIRC3, RHOJ, LAMA4, GJB6, SLC6A8, DDR2, PCP4, CIART, HACD1, MFAP4, MNDA, AKAP13, PLCXD3, SIGLEC1, MCM10, ARAP3, LMOD1, SLC22A4, SOX9, DNASE1L3, KCTD12, RGS20, GUCY1A1, FCER1A, PRAM1, RIMS3, TPI1, CD44, EDNRA, PSMA5, TNFSF10, PFN2, CDCA5, TPSAB1, CHGB, ITGB4, EIF1AY, PAQR5, EZH2, HOXA1, WWC3, IGFBP5, CDK1, SLPI, JAM2, TCN1, SLIT3, GSTM5, APOC1, NOSTRIN, GIMAP2, PDZD2, NCK1, TPSB2, PILRA, PDE5A, PKP2, HSDL2, PMAIP1, CIMIP1, TRIB1, CYP3A5, MTURN, HMOX1, BCLAF1, BICDL1, TMOD1, CENPI, MYLIP, FAXDC2, USP9Y, GALNT5, SFRP2, ACTR3, SH3D19, PLCE1, TMEM243, NLRC4, SULF1, STRBP, CAV1, SMC6, TMEM47, DPY19L1, DPH3, EVI2B, FAT4, ACTL6A, MSH2, PDK4, LCP2, BMAL2, CEP43, UST, S100A3, NDC1, PKM, MAP2, NR4A3, NTS, LMNB1, FAM13B, CYP4V2, SEMA4B, ARFGEF3, ZNF423, NETO2, PRKAB2, MGP, MMRN2, PTPRM, SORBS1, CFAP221, GAPDH, DISP1, FZD4, QSOX1, EVA1C, CFL2, BICD1, FKBP4, FCRL5, PROS1, LIFR, LOX, MEX3A, NT5DC1, VEGFA, CDCA2, THBD, SOSTDC1, SPRY4, TMEM178A, ADGRF5, PGC, RCAN2, COL10A1, SHANK3, ASCL1, MSH6, COL4A4, TYRP1, GOLM1, CCL2, PRELP, SHOX2, ADPRH, P2RY12, ELOVL4, WDR12, NCBP2, AREG, ZNF331, ABCA6, KHDC4, PCDH19, PLAC9, LDLR, PIEZO2, FLI1, MCM8, ABLIM1, ACAA2, COL13A1, E2F7, CKAP2L, C2, HORMAD1, CFAP91, GNG2, LSR, CBLC, CXCL17, ONECUT2, SLC7A11, CASKIN2, GPD1, AURKB, IRX1, FANCD2, SOCS2, NCOA7, CFAP52, NFKBIA, NEDD4L, AGTR1, NPTX2, PLEKHM3, COL7A1, HLA-DRB4, MIF, DNAJC12, AGTR2, PRTG, LIMCH1, DERL3, INSM1, FGG, TFF1, GAB2, ANK3, MELTF, TNR, PROK2, SEMA6A, FKBP11, CCT5, TLCD2, TAPT1, ACP1, PCDH12, PFKP, GUCY1A2, ARHGEF3, SMC4, TXNL1, SH3GL3, BZW2, P2RY14, PRSS2, ATP8A2, C1orf21, KIF15, LMNA, UBE2T, SERPINE2, SLC44A1, HACD4, PARPBP, SMAD7, FABP4, TCF19, ZFPM2, ATP13A3, PLK3, EPB41L3, RAPGEF2, HK3, CHIA, BMP7, ICAM1, ABCA8, PLAGL1, ABCA3, SLC18A2, GTSE1, ARHGAP18, MARCKSL1, SOX7, FREM2, RRAS, NDC80, UBL3, HGF, HMGB3, PDK1, C2CD4A, XPOT, KIF18B, MKI67, EVA1A, SPINK1, PTPRO, CAVIN1, PDCD6IP, SLC46A2, CYLD, LSM12, TGM2, PTGES, KDELR2, AQP9, DUSP1, PAK1, ADAM28, FRMD4B, CDC7, TENM4, PTK2, SLC26A9, GCLC, SORBS2, ACSS3, MCM4, CAT, SRD5A1, NGEF, IL7, FPR1, MAMDC2, LMO2, CACHD1, AMOTL2, TSPAN7, SNX25, MRPL3, CNFN, FMO2, PDZRN3, SMURF2, THBS2, CDC45, PTGIS, CSTF2, LAMA2, CCBE1, TMEM125, CALCA, AGER, NUP50, ERCC6L, HOXA10, RRAD, DDIAS, MAGEA12, CYRIA, RAD51, FGL1, EXPH5, ACADL, CERS6, TMEM132A, DNASE2B, SOX4, PNISR, RGCC, CENPL, UBE2H, FCN3, MMP11, AK1, ATF5, FAT3, UHRF1, MS4A14, NEFL, GAL, EMP1, MAGEA6, AHNAK2, AHCYL2, F8, OSR1, MYO5C, ATP2A2, CHEK1, TUBG1, CDH19, CENPN, DCUN1D1, PCOLCE2, TMEM100, MS4A4A, MARCO, TTK, FOXF1, MPP7, LURAP1L, CD52, FBXO5, PDE3B, KLRF1, SELPLG, PCNA, FYN, DONSON, MTCL1, CNR1, TMEM245, GMPS, LAPTM4B, SCG2, MRPL13, DDX3Y, CX3CL1, ROR1, TMEM158, F12, SEC62, MMP10, ENC1, KLB, RFC3, PLA2G1B, SPAG5, SLIT2, CAPN3, ATXN7, HSD17B6, DPT, MIX23, RNF180, SLC1A4, SYT13, DPYSL2, ATAD2, SLC44A5, HIP1, FMO3, PREX1, DSCC1, CTSV, CNTN6, DAB2, MRPS12, BTK, TCF3, SPRR1A, CLEC7A, VWF, JPT1, TIE1, PLEK2, CBX2, MSI2, BRCA1, CAD, OCLN, OCIAD2, ZC3H8, IRF1, ZC3H12C, DLG1, NR4A2, CDKN2A, REEP1, SPC25, ADAMTS9, WDR72, MVB12B, DCDC2, ESAM, COL5A1, ROBO2, EIF3M, DNAH14, APOLD1, TIMELESS, ARHGEF28, TNFRSF21, SOBP, TPK1, CASZ1, SESTD1, ACVR1C, PRKDC, HLA-DPB1, FAM162A, SPATS2L, OVOL1, APOL3, SYT1, JUP, MYBL2, PHKA1, SELP, MAFF, EIF5A, NUSAP1, MAST4, NIPSNAP1, TFPI, SOX11, ASNS, FXR1, VGLL3, PPIL1, DUOX1, BNIP3, NOTCH4, GPR65, KL, NKG7, STAC, SCGB1A1, MAD2L1, TMEM39A, OTUD1, HPCAL1, VIL1, SACK1F, KIF14, MMRN1, GSTT1, ITLN1, PCSK1, RAB10, BNIP2, CP, CAB39L, CDH2, TOX3, CCN4, CA12, PLA1A, EFCAB11, RASGRF1, MLLT11, SENP5, SFXN4, MYLK, KIF2A, MRPL15, C16orf89, DUS4L, ZNF367, ELN, UPK3B, NR3C2, NR5A2, KCNAB1, SPRY2, RPL39L, FAXC, INMT, VSIG2, IL3RA, PPP2R2C, GBP4, SLC12A8, MMP1, HOXC9, LAIR1, MEST, TMT1A, SPATA18, FNIP2, ZNF385B, CCL23, STARD9, TCIM, LRRFIP1, MZB1, TUFT1, CACNA1D, PRR11, SERPINB1, ITGAM, P2RY13, OTULINL, GRHL1, SERPINB13, DCTN5, RACGAP1, SAC3D1, KDM5B, APOBR, RSAD2, CAMTA1, ABCA12, S100P, FLNB, TMPO, SDR16C5, SFTPD, REEP5, CCDC34, PTEN, LTBP2, CFAP95, SRSF11, PTPRZ1, ZBBX, PDLIM3, CENPA, CSE1L, PI3, HLF, TNS1, ZNF280B, RETREG1, MRPL42, FCER1G, ARHGAP42, REPS2, CFAP70, SLC35A1, NEBL, PCLAF, SESN1, VSIG4, CST1, ACADSB, PPARG, CDCA8, SNX5, ZWILCH, ATP8A1, MYZAP, FRMD4A, CKAP2, ZSCAN18, COLEC12, RAB3B, CENPK, SLC7A7, LRRK2, NFKBIZ, SCD5, TAL1, CENPE, KCNJ5, CRTAC1, SOX17, ADRB2, NQO1, CFH, ADCY9, RANBP1, PLBD1, DNALI1, TCEAL2, RUNX2, EDNRB, MMP19, GGTLC1, PROM2, FILIP1, FAP, IL7R, ACKR4, G2E3, DNM3, KRT16, SAP18, EFCC1, NINJ2, KICS2, PARD6B, MOB3B, PERP, SEMA6D, NFIX, RUFY2, CLDN18, FEZ1, CENPF, VPS13D, TSPAN5, TRHDE, TP63, AZGP1, GHR, GCHFR, SH2B3, RBMS2, PRKCE, SUGT1, PSRC1, FAM241A, CCNF, KIF20A, FBXO45, SNRK, KCNT2, ADAMTSL4, PRDM6, CCNB2, COL1A1, GLS, ANKRD44, IGSF10, FLAD1, DSG2, CSRNP1, ADTRP, ATP10A, TMF1, SPRR2B, TSPAN6, MS4A15, TLR7, IL4I1, SACK1B, FGF11, ARHGEF37, AQP1, S100A12, MACF1, GALNT12, EEF1A1, CD101, SPRR3, NDNF, TMEM177, SPP1, EGR1, C1QTNF2, LAGE3, STARD8, RNF183, HSPB6, UGT8, IGFBP3, ZBTB16, CCDC9B, TRIP13, SSX2IP, NCEH1, PAPSS2, DST, FOS, FEN1, LRRC32, HDC, ATF3, GEMIN6, ACVRL1, LPXN, CASP1, ARHGAP24, TBX5, SCGB3A1, XPO1, LDB3, NCF4, SREK1, A2M, NEGR1, RAPGEF5, POPDC3, ARHGEF26, TLR8, P2RY1, CSF2RB, HP, WASF1, LMNB2, FAM81B, MYCT1, H2AZ2, PPP1R14B, CA4, PHYHD1, FOLR1, APOH, PLSCR4, HELLS, CYB5B, RGS2, CASQ2, FOXF2, UCHL1, CITED2, HAS1, AQP4, ZBED2, CT83, CDC6, ANXA3, CTSO, TGFA, DPYD, CILP2, FZD5, GJB2, C1orf116, CD300LF, MAGEA4, BDNF, BARD1, GCLM, TACC1, MT1M, BCHE, HIGD1B, RAB11A, XPO5, CLIC2, RAI2, CLEC2B, PTGR1, TLNRD1, FXYD6, FRY, INAVA, HCK, CCDC68, FHOD3, C5, DARS2, C7, HJURP, CFLAR, CLIC3, IRAK3, SECISBP2L, DCSTAMP, RILPL2, SCARA5, TM6SF1, ARHGAP44, COL6A6, TLE4, CXCL13, ADAMTS2, SFTPB, LGSN, AHNAK, CX3CR1, C12orf56, EME1, PLN, HES6, SGO2, TM4SF18, TOP2A, LMO7, GAS6, ATP13A4, CLEC14A, KLF9, LRRC15, NFE2L3, GGCT, ECM2, PUS7, LTBP4, E2F8, PFDN4, DBF4, HPGDS, PLEKHH2, PRDM16, SBK1, CFD, FAM169A, SPAG4, TTN, EFNA4, ACACB, SDC2, ADH7, SOCS3, P2RX7, CEBPD, H2BC9, LILRB2, CLDN5, MB, CD24, CATSPERD, CFTR, SLAMF7, TPPP3, GSN, MFAP2, VIPR1, DEPDC1B, PMP22, STX12, CDCA7, SIRPB1, MS4A7, ZNF366, RGS5, UBE2S, COCH, ADGRE1, APOOL, ALOX5, ADGRG6, CAMK2D, PLPP2, UACA, PRRG1, HLA-DOA, CCDC141, GIMAP6, ELOVL6, SDC4, SEMA3G, ZNF677, PPP1R15A, ECPAS, PRG4, MEGF9, PSAT1, CTSW, PLA2G4C, EHD2, BOLA3, LPCAT1, TIMM8B, VTCN1, SLC16A9, PLOD2, ASPA, RBMS3, C3orf70, TPPP, CEP20, ALDH2, CNTNAP2, CPAMD8, CYP27A1, MEF2C, ANXA11, GPI, MRPL30, PLEKHG4B, RHOB, ABCB6, CRTAM, DMD, RRM1, TENT5B, CACYBP, DPEP2, PARD3B, HSPA4L, ANKRD29, HLX, AGPAT4, SPATA13, KIAA0040, RASSF3, ICAM2, ST6GALNAC5, ARHGAP6, SEC63, GALNT7, PSPH, CHI3L2, RASEF, IGFBP2, DES, BRI3BP, GLIPR2, MAGI3, CYP2U1, UBFD1, DEPDC7, RNF125, CDO1, NPM3, DUOXA1, IFT57, MYO5B, EXO1, CEACAM5, SH3KBP1, BDH1, MRPS17, TBX2, EBF1, DNAJC15, STK17A, PRAME, RASAL2, HMGA1, EPAS1, RAMP3, FOXP1, SPAG6, CCDC102B, MYO19, LTF, ARTN, OASL, PLK1, GATA2, RXFP1, FOSB, STMN1, MARVELD3, TBL1XR1, GINS4, EPB41L4A, RPP40, SLCO2A1, PITX2, TNIK, KIF4A, RECK, ABCC5, TNPO1, CCM2L, IL18R1, LAMP2, FNDC1, NRP1, DCUN1D5, SWAP70, NAP1L5, SNTN, COL6A5, SPTBN1, PRKG1, CD69, KAT2B, CDK4, SCGB3A2, GBP6, PITX1, SLC6A14, CYP24A1, TIPIN, XDH, PFKFB2, TMTC1, NR4A1, ALDH18A1, RGS13, POLQ, ITIH3, NUDT1, NTAQ1, DOCK2, TGFBR3, RMDN2, LEPROT, LYPD6B, C1QTNF7, SV2A, YKT6, BUB3, HMCN1, USP25, PTGDS, SELENOI, ORC6, CAVIN2, FANCG, PREX2, NPR3, MPHOSPH9, THSD4, GCNT3, ITGA9, TYMS, WFDC1, PGM2L1, ARRDC4, PDE2A, MMP14, ERVMER34-1, FGR, ADGRE5, SHCBP1, SLC27A3, SYNC, WDR5, DSC2, PDE1C, EIF4EBP1, AFAP1L1, FLRT3, VSNL1, MYOCD, FHL1, TNS2, RMI2, RHOBTB2, FAR2, MYH11, MRPL12, EPRS1, NUP155, ZNF106, SGPL1, DDX39A, RAB27A, MYADM, ADH1B, FGFBP2, CD33, HS3ST3A1, SPARCL1, RASL12, TRIM22, LRRC46, PLAC8, MSLN, SLC1A1, DOK2, NCAPH, GPRC5A, FOXE1, MCOLN3, LILRA2, METTL8, SDC1, EDN1, KANK2, ITGAL, NOX4, ENTREP1, MFNG, CEP41, NDE1, SHE, ALOX5AP, TNS4, MAP3K3, FAM107A, INPP5A, PSMG3, C3, C6, IL1R1, ZC3HAV1L, ATP11A, DSG3, PAFAH1B3, MT1E, KIF18A, CIITA, ZWINT, CYYR1, ICAM4, CXCL1, PRKCZ, PTGER4, EGR3, TSPAN12, TF, CD59, GPX3, JMJD1C, SLC15A2, GNG11, SEC61A1, SBSPON, RFTN1, AP1S1, C5AR1, COBL, RALGAPA2, ARHGAP30, CALML3, SPOCK1, FPR2, CENPO, SLC2A5, GIMAP7, P3H4, SACK1D, SLFN11, CFAP43, FAT2, RETN, EIF3F, ITGA1, ITCH, ERICH3, TMEM273, ACSL4, PLAAT1, MCTS1, RMI1, CA2, SYNPO, SALL4, LGI3, AIM2, KLHL29, COL5A2, FOXD1, PID1, PF4, CDK5R1, BCL6B, SCN7A, CXCL2, ZEB2, RGS18, TMED5, NHS, SFTPC, SULT1A2, STIP1, DMAC2L, IL20RB, N4BP2L1, CTSE, THRB, CA3, SYNE1, ITIH5, TRIM29, SLC15A3, TMC5, BIRC5, ASPM, MECOM, NUDT21, CFP, POSTN, PIGA, GBP3, PYCR1, FAM20A, JDP2, BRIP1, POLR2H, FSTL1, KRT14, CYBRD1, SELENOP, NES, GNA14, C1QA, SLC11A1, AHCY, PGM5, HYAL1, PGCKA1, NAPSA, C4BPA, ESPL1, SSTR1, PARP8, DEPP1, AKR1B10, TFAP2A, RNFT2, CGN, DEPDC1, PCNX1, MAOB, TSPAN4, UBE2I, ADAM12, CEP15, CYP2B6, SLC16A4, WFS1, KPNA1, SACK1A, TCF21, PHACTR2, SFXN1, SPC24, ANPEP, CCNB1, SLC34A2, NEK2, ORC1, HLA-DRA, C8B, BMP2, TMEM204, MRGBP, NTNG1, EMP2, PECAM1, MTHFD2, PLAU, ARHGAP20, LONRF1, RCCD1, SH2D3C, PLLP, ANP32E, SYNJ2, SERTM1, PI15, ALPL, HECW2, HIVEP3, COL21A1, HBEGF, BORA, FIBIN, CCT6A, PLXDC2, OGN, CHML, PKP1, DOCK9, TJP1, IL17D, CXCL9, NFATC2, PDCD2L, CSF3R, RGN, PKNOX2, NAXE, CXCL16, CCNE1, CENPU, SGMS1, SPNS2, SPDL1, SCTR, NATD1, PCF11, HHEX, LMCD1, DENND3, LPL, STAT1, SYNGR3, ERP27, KRT6A, AMOTL1, ERP44, NAPG, GINS2, RAPGEF4, DAAM2, SUSD4, BCL2A1, CD74, ARGLU1, SLC16A6, SRPK1, PIP5K1B, GNG4, VIM, BCAP29, TMEM88, PTPRB, COL11A1, SERPINA1, GPR146, AR, HPRT1, SPATS2, G0S2, PTBP3, ESYT3, HOOK1, SESN3, CIMAP3, LMO3, GATA6, DRAM1, NCAPG, RBP4, STEAP1, C1QB, MMP13, ULK2, NRIP3, MCM6, CERCAM, ZFP36, ELF5, MYO9A, NUP62CL, PTPRD, CENPM, ERBB4, SRPX2, PRDX4, THEMIS2, GRIA1, PTPRN2, SLC7A5, NCKAP5, DYNC1I2, FAM167A, IGLL5, CREBRF, HBB, TMEM139, TLR3, ATL3, CBX3, PRKCB, TIMM50, PABPC1L, DHCR24, SLC14A1, BIK, CAST, PCDH17, NACC2, WIF1, UNC13B, ILF2, H2AC25, ARHGAP31, FGFR4, IGSF9, TRIM59, ELAPOR2, PTX3, PEG3, NPC1, RAB23, HOXA5, LSAMP, MMP28, NTN4, LIN7A, TUBB, MICAL2, VSIR, TIMP3, SERINC2, NR2F1, SLC31A2, MCC, IL33, CEMIP, NCF2, PTS, CREB5, KITLG, RERG, FOXM1, CAPN8, NEXN, PCSK5, S100A8, MCM2, ANGPTL1, CD274, CPA3, ST6GALNAC3, EIF5, SIX2, ADAMTS15, TMEM163, SULT1A1, PCDH9, LYPD3, SLC22A3, SFTA2, ENG, PLPP3, CAPNS2, FSCN1, CLEC12A, CRIPT, CSF1, ZIC2, TWF1, CD47, PEAK1, CDKN2B, TMEM170B, KLC3, CD55, FIGNL1, HMMR, ALOX15B, HSP90B1, NKX2-1, PCM1, NKAIN2, SLC39A6, TMEM79, CXCL3, RNASE4, CRACDL, PLK4, SHMT2, BMP5, BUB1B, DIO2, WLS, ARG2, PAK2, ACP5, GSAP, CDKL2, DENND2A, RAB8B, PDIA4, FOXA2, UQCC6, ADAMTS12, SHANK2, GPRASP1, NCAPD2, POLE2, BUB1, GPA33, ALDOA, MARK1, TNFSF13, MS4A2, HNMT, KPNA2, ATOH8, SLC6A13, LAMP3, H2BC5, PAEP, PLXNA2, RSRC1, PRX, EGFL7, PPAT, CARD16, LRRN3, ADAMDEC1, GRAMD2A, HMGA2, NRGN, TOX2, TEK, MGAM, CYP4X1, C5orf46, DKK3, LRCH2, CTHRC1, NSD2, ERO1A, NEDD9, ESRP1, WASF3, SYNM, HSD17B11, DAPK1, CLU, ADAMTS1, CBX7, MRGPRF, ANKRD22, CCRL2, RASSF6, SRPX, PPP1R3C, CSF3, DNAI4, TPD52, GIMAP4, FGD5, TK1, RNF144B, TTLL7, TUBB1, AOC1, NMU, LGALS8, NAV1, TNFRSF19, SINHCAF, ARRB1, MCEMP1, CRYAB, HLA-E, SCN1A, FZD10, NONO, DLC1, TSPAN18, COL1A2, SYTL3, RGS17, HS6ST2, BMP1, SEMA5A, RAD54L, GNAQ, FCN1, SLC2A1, BTNL9, FAM13C, PLCG2, LBH, ATP1A2, BMPR2, FHL5, TREM1, RAP1A, CXCL14, CNN1, H2AC8, TIPARP, ANGPT1, TRPC6, NTRK3, C16orf54, MAPKAP1, ENO1, DUSP4, TROAP, SLC16A14, GJB3, CH25H, CENPW, MAP7D2, MALL, LAD1, TMPRSS11E, ZNF322, CD300LG, H1-2, CAPSL, MELK, SOX5, CACNA2D2, CCDC69, KRT6B, SPART, HLA-DMA, CHAC2, KIF1A, FDCSP, PRIM1, LY86, SLC60A1, VEPH1, GINS1, PBK, PLPP4, LATS2, MID1IP1, LAMB2, MTFR2, CD1C, DACH1, C4orf46, DAPK2, NAV3, GMNN, ACTG2, SLC4A4, MUC1, STX11, MUC15, PABIR2, MSR1, IRX2, RUNX1T1, CPED1, GAS7, GPD1L, OLR1, KCNJ15, ACSL5, SYNPO2, TMEM106B, PTPRF, STN1, ACKR1, GPX2, PRKD1, PEAR1, PNMA2, TMPRSS11D, PHEX, GFRA1, FHL2, HSPD1, RAD54B, DUSP6, FERMT1, PPP1R14A, GLDN, MAL, FBN2, PTHLH, ERG, CALU, H2BC12L, NFATC1, IRF6, TDP1, IL20RA, LHFPL6, MATR3, ABLIM3, PARM1, CALB1, ANK2, APOD, MDK, CYBB, KIF2C, DAPL1, ASAH1, SCAI, SELE, STYK1, SLCO5A1, CTTN, FILIP1L, CFAP251, GRK3, UGGT1, CCN1, PPIF, HLA-DQB1, BNC1, HLA-DPA1, APLP2, STEAP4, CXCL12, DNAH12, CCR1, LRATD1, MMP9, EPB41L2, KIF26B, NECTIN4, PODXL, ADRB1, SLC4A11, UBE2QL1, CCN5, DIAPH2, ADARB1, AFF3, GGH, TPBG, TMPRSS2, ATP6V0A2, ENPP4, MPZL1, PSME3, XPR1, USP53, DTL, PAX9, CCNE2, ITGA8, PIK3R5, DSC3, RUVBL1, GJB5, NME1, KNOP1, AOX1, EMCN, PKIA, PIGX, SORD, H4C11, EIF4E2, MGLL, FBXO32, IL6R, LRRN4, RCAN1, AKAP12, CCDC50, IQGAP3, SHROOM3, HOXB7, PAQR8, RCC1, ITGA11, PPP1R9A, SNRNP25, CDKN3, LRP2, PKP3, HPGD, CDK16, KRT80, SGCG, ANKRD28, COMP, PKIG, TMEM237, MRPL36, GNAS, TNFRSF17, KCNK3, FABP3, EYA2, EXOSC5, PCDH7, AGR3, GYPC, CLGN, MMP12, NPNT, LRP8, ITM2A, SERPIND1, MYRF, MMP3, LYVE1, RGL1, ADGRD1, S100A4, HSPB8, PIK3R1, DYNC1I1, PTPN13, ANOS1, SSR1, GINS3, GIMAP1, C11orf96, BLM, CDC25C, TLR4, TNIP3, HEG1, KLF4, DMBT1, SCEL, COXFA4L3, STXBP6, PRICKLE2, DENR, MAN2A2, CDKN1C, CLDN10, IL6ST, PTGER2, ZCCHC24, CABLES1, CLCA2, FAM184A, FBXO22, FBP1, HHIP, DTYMK, SEC14L4, LY6K, SAMHD1, TNFSF4, TXNDC17, SMAD9, PHF19, SPON1, RNASEH2A, ADIRF, NEK5, HAS2, ART4
Column: Table1.XLSX-Sheet1-GSE19188
Caption: Click here for additional data file

Paper: PMC9130730 (part 1 of 2)
